Paper: PMC6597849
Source: Rummagene, which extracts columns of genes from supplementary tables. Genes are given as human symbols even where the study used another organism, and not in the table's order.

Column: bsr-39-bsr20190188.nxml--Gene_symbol
Caption: a wide range of interactions with other hub nodes (Figure 2). As shown in **Table 3**  The 17 key immune-related genes were identified in KBD cartilageSAA1FGF2B2MCXCR4CD4IL10CXCL12KDRLCKIL8NOS3CCL5PTAFRIL1BPTPRCMMP9HLA-DRB1
Genes (17): CD4, SAA1, IL1B, MMP9, CXCL8, PTAFR, CXCL12, CXCR4, LCK, KDR, IL10, B2M, FGF2, HLA-DRB1, NOS3, PTPRC, CCL5
